Gene lists read by software from the paper's tables and supplementary files (Rummagene). Names were converted to human gene symbols, whatever the organism studied; row order is not kept.

Genes (426): ABHD14A, ACAT2, ACP6, AFAP1, AKAP1, AKR7A2, AKR7A3, AKR7L, ALDH18A1, ALG8, ANKLE1, ANKRD13B, AP4M1, APEX1, ASIP, ASNS, ASPM, ASRGL1, ATAD3A, ATAD3B, ATAD3C, ATAD5, ATG9B, AURKB, AVPI1, B4GALT4, B4GALT6, BACE1, BAG2, BAMBI, BCKDHB, BCL7A, BEX4, BHLHA15, BRCA2, BSN, BUB1, BZW2, C1orf159, C4orf46, CABLES1, CACNA1A, CAD, CARS1, CBX6, CCDC18, CCNB1, CDC20, CDC6, CDC7, CDCA2, CDCA5, CDCA7, CDCA7L, CDCA8, CDT1, CELSR1, CENPE, CENPF, CENPI, CENPM, CENPN, CENPP, CEP43, CEP55, CFTR, CHAC1, CHCHD10, CHCHD6, CHEK1, CHTF18, CIP2A, CIT, CLSPN, CNN3, COG7, COL5A3, CPOX, CRYZ, CSRP2, CST7, CTH, CTPS1, CTSG, DAGLB, DCBLD1, DCTD, DIO2, DKC1, DSCC1, DSP, DTL, DTX4, DUS4L, DUT, DYNC2I2, EEF2K, EGLN3, EME1, ENDOD1, ENOPH1, ENTPD4, ESPL1, EXO1, EXOSC5, EXOSC6, F13A1, F7, FANCA, FANCD2, FANCI, FDX2, FHDC1, FIGNL1, FIRRM, FKBP11, FKBP4, FLNB, FNBP1L, FRAT1, FRMD4A, FTSJ3, FXN, G6PC3, GADD45GIP1, GAL3ST1, GALK1, GAR1, GATM, GBP4, GBP7, GCAT, GGA2, GINS1, GINS2, GLO1, GMPR, GNE, GNG11, GNL3, GNPTAB, GORASP1, GPC1, GPR160, GPT2, GRIA3, GRWD1, GSTM1, GSTM2, GSTM4, GSTM5, GSTT2, GSTT2B, H1-4, H4C11, H4C4, HADH, HELLS, HFE, HIRIP3, HROB, HSD17B1, HSPA9, HSPB6, HTRA2, IARS1, IFRD2, IGFBP4, IL12A, INTS1, INTS7, ISOC1, IVD, KAT2A, KCNK12, KIF11, KIF17, KIF18A, KIF20B, KIF2C, KIF4A, KIF4B, KIFAP3, KIT, KLHL22, KNTC1, L3MBTL2, LANCL1, LDLRAD3, LIG1, LMNB2, LONP1, LSM11, MACROD1, MAMDC4, MATK, MAZ, MCF2L, MCM10, MCM2, MCM3, MCM4, MCM5, MCM6, MCM7, MCM8, MDN1, MEFV, METRN, METTL1, MFN2, MNS1, MPHOSPH9, MPO, MRI1, MRPL12, MRPL18, MS4A3, MSH2, MSL3, MST1, MT1A, MT1F, MT1G, MT1H, MTG1, MTHFD2, MTR, MUC13, MYBL2, MYC, NAF1, NASP, NAT10, NCAPD2, NEK2, NETO2, NKG7, NLGN2, NME4, NOP14, NPEPL1, NT5DC2, NUP210, NUP85, OAF, OCRL, OIP5, OXCT1, P2RX3, PA2G4, PALB2, PALM, PAPSS2, PARP1, PASK, PCCA, PCK2, PDIA5, PDLIM1, PECR, PER3, PHGDH, PHKA2, PHPT1, PIF1, PIK3IP1, PKMYT1, PLK1, PMF1, POGLUT2, POGLUT3, POLA1, POLA2, POLD1, POLD2, POLR1B, POMT1, PPAN, PPAN-P2RY11, PPARGC1B, PPM1F, PPRC1, PRDX4, PRG3, PRIM1, PRIM2, PRMT3, PRMT5, PRMT7, PRODH, PRPF19, PRSS16, PRTN3, PSAT1, PSMC3IP, PTPRU, PUS7, QSER1, QTRT2, R3HCC1, RABEPK, RACGAP1, RAD51, RAD51AP1, RAD54L, RAMP1, RCC1, RCC2, RCCD1, RCL1, RCN1, RECQL4, REM2, RETSAT, RFC4, RHOJ, RINT1, RNASE10, RND1, RPA2, RPP40, RPUSD3, RRP15, RUVBL2, SASH1, SCD, SCLT1, SCNN1A, SEC24D, SGIP1, SGO1, SHCBP1, SHMT1, SHMT2, SIPA1L1, SIRT3, SLC16A1, SLC19A1, SLC1A5, SLC29A1, SLC39A8, SLC43A3, SLC49A4, SLC7A5, SLC7A6, SMTN, SMYD2, SPAG5, SPC24, SPSB4, SRPK1, STAB1, STAG3, STC2, STIL, SUCLG2, SUV39H1, SYCE2, SYMPK, TACC2, TACC3, TARS2, TARS3, TCOF1, TELO2, TENT5A, TEX2, TFDP2, TFPI, THOP1, TIFAB, TIMELESS, TK1, TM7SF2, TMEM107, TMEM201, TOP3A, TOPBP1, TRAIP, TRAP1, TRIB3, TRIM45, TRIM46, TRIP13, TRMT1, TRUB1, TSEN2, TSLP, TSR1, TSSC4, TTC21B, TTC39C, TTK, TUBE1, TUT4, TXNDC5, UHRF1, UNG, USP11, USP6NL, UTP20, VARS1, VARS2, VAT1, VEGFA, VEGFB, WDHD1, WDR18, WDR62, WDR74, WDR75, WDR90, WEE1, XKR5, XPOT, XRCC1, XRCC2, YARS1, ZBTB16, ZBTB8A, ZNF629, ZNF692, ZNF771, ZNF777, ZWILCH
Column: 41467_2018_4180_MOESM18_ESM.xlsx-Table_19-GSEA_Gene_lists-Zuber_Myb_KD_DN_HUMAN
Caption: and polycomb modules38 was observed (Fig. 4e, Supplementary Fig. 8g, h, and Supplementary Data **15**)  Supplementary Data 15

Genes (455): ABCG1, ABHD5, ABTB1, ABTB2, ACP3, ACSBG1, ACTA2, ACVRL1, ADAM8, ADCY2, ADORA2B, ADPGK, AGPAT4, AHNAK, ALOX15, ALOX5, ANKH, ANO10, ANTXR2, ANXA1, ANXA4, APH1B, APLNR, APOC2, AQP9, AREG, ARFGEF1, ARG2, ARHGAP25, ARHGAP6, ARHGEF3, ARL4C, ARRDC3, ASPH, ASPRV1, ATF3, ATP2C1, ATP6V1D, ATP7A, ATXN1, BACH1, BANK1, BBLN, BBX, BCL2L11, BCL6, BHLHE40, BLCAP, BMP2, BMX, BST1, BTG2, C5AR1, CA4, CALCRL, CAMK1D, CAMP, CAP1, CAPG, CAPN2, CARD6, CARHSP1, CAST, CCDC92, CCL15, CCL18, CCL23, CCL3, CCL3L3, CCL4, CCL4L2, CCPG1, CCR1, CD177, CD200R1, CD200R1L, CD274, CD300LB, CD300LD, CD68, CD74, CD84, CD9, CDC42EP2, CDH17, CDKN1A, CDKN2B, CEACAM1, CEACAM5, CEACAM6, CEACAM7, CEACAM8, CERCAM, CKAP4, CLEC4A, CLEC4D, CLEC4E, CLEC5A, CLEC6A, CLN3, CLN5, CLOCK, CNR2, COL5A1, COQ10B, COXFA4L3, CRISPLD2, CRTAC1, CSF1, CSF2RB, CSTA, CTSS, CTSV, CXCL1, CXCL2, CXCL3, CYBB, CYP4F3, DACH1, DAPK2, DDX3Y, DEGS1, DHRS3, DHRS7, DUSP1, DUSP22, DUSP5, DUSP6, E2F2, EEIG1, EGR1, ELL2, EMILIN2, EMP1, EPSTI1, ETS1, EVI2A, EXOC1, F2RL2, FAM110C, FAS, FBLIM1, FBP1, FBXL3, FCGR3A, FCGR3B, FCHO2, FCRL1, FGR, FHIP1A, FMO5, FN1, FOSL2, FPR1, FPR2, FPR3, FST, FXYD5, FYB1, GABBR1, GADD45G, GALNT6, GAS7, GCNT1, GCNT2, GLIPR2, GNG2, GNS, GP1BB, GPNMB, GPR174, GPR18, GPR34, GRINA, GSK3B, HAO1, HCK, HERPUD2, HLX, HMOX1, HPSE, HSPA2, HVCN1, ID2, IER3, IER5, IFITM1, IFITM2, IFITM3, IFNGR2, IKZF3, IL10RA, IL17RA, IL18, IL18R1, IL18RAP, IL1R2, IL1RN, IL2RG, IL33R, IL7R, INHBA, IRF7, IRF9, IRX5, ITGA2B, ITGAM, ITGAX, ITGB2, ITGB7, ITIH5, JUND, KBTBD7, KCNJ10, KCTD12, KIAA0513, KLC3, KLF10, KLF2, KLF4, KLF5, KLF6, KLF7, KLK1, KLK2, KLK3, KLRD1, L1CAM, LATS2, LCN2, LEPROTL1, LGALS3, LGMN, LPCAT2, LPL, LPP, LRRC8C, LRRK2, LSP1, LTB, LTF, LYST, MACIR, MAP1LC3A, MAP4K4, MARCHF1, MCTP1, METRNL, MFSD6, MGLL, MGST1, MMD, MMP8, MMP9, MOCOS, MSRA, MYADM, MYL2, MYO1D, NDRG1, NEDD9, NFKBIA, NFKBIZ, NIBAN1, NIBAN2, NOTCH1, NOTCH2, NPR2, NQO1, NR3C1, NRIP1, NRP1, OAS2, OAS3, OIT3, OLFM1, OLFML2B, OSM, OSTF1, P2RY1, P2RY10, P2RY6, PADI2, PADI4, PAG1, PARP3, PARP4, PAX8, PCBP4, PDCD1LG2, PDPN, PDZD4, PEAR1, PELI1, PER2, PERP, PHF20L1, PHLDA1, PIK3R3, PILRA, PILRB, PKP3, PLAUR, PLEK, PLK2, PNRC1, PPBP, PPM1L, PPP1R3B, PPP1R3D, PRMT2, PROK2, PSG1, PSG11, PSG2, PSG3, PSG4, PSG5, PSG6, PSG7, PSG8, PSG9, PTPRCAP, RAB19, RAB20, RAB37, RAB3D, RAP2A, RASGRP4, RASSF3, RBMS1, RBPMS, RCHY1, RECK, REEP3, REPS2, RESF1, RETNLB, RETREG1, RGS1, RGS18, RGS2, RHOC, RHOF, RHOU, RIN2, RNASE6, RNF11, RRAS, RTP4, RYR1, S100A4, S100A6, S100A9, SAMD8, SAMD9L, SAMHD1, SDC4, SELL, SERINC5, SERPINA11, SERPINB2, SERPINB6, SERPINB9, SERTAD1, SERTAD3, SESN1, SGK1, SGMS1, SH3BP5, SH3GLB1, SIPA1L2, SKIL, SLA2, SLC11A1, SLC12A5, SLC15A3, SLC23A2, SLC24A3, SLC25A16, SLC25A24, SLC27A4, SLC2A14, SLC2A3, SLC2A6, SLC35A5, SLC37A3, SLC41A2, SLC6A6, SLC7A11, SLC7A8, SLFN12, SLFN12L, SMAD3, SMOX, SNTB2, SORBS1, SPP1, SQOR, ST3GAL5, ST3GAL6, ST6GAL1, STAP1, STK10, STK17B, STX11, SULF2, SUSD3, SYCP2, SYNE1, TBC1D10C, TBC1D8, TCP11L2, TECPR1, TESC, TGFBR2, TGM2, THBS1, TIMP2, TINAGL1, TJP1, TMCC1, TMCC3, TMEM154, TMEM202, TMEM71, TNFSF14, TOB1, TP53INP1, TP53INP2, TPD52, TRDN, TREM1, TRIB1, TRPM2, TSC22D1, TSPAN17, TUBB2A, TXNIP, UBL3, UBLCP1, UPP1, USP18, VCL, VIL1, XAF1, YPEL3, ZBP1, ZBTB7A, ZFP36, ZFP36L1, ZNF318, ZNF503, ZNF516, ZSWIM6
Column: 41467_2018_4180_MOESM18_ESM.xlsx-Table_19-GSEA_Gene_lists-Zuber_Myb_KD_UP_HUMAN
Caption: and polycomb modules38 was observed (Fig. 4e, Supplementary Fig. 8g, h, and Supplementary Data **15**)  Supplementary Data 15

Genes (43): ADAM17, ANP32E, APLP2, APOBEC3B, ARSA, ATF6B, ATP6V0B, AZU1, BST1, CA11, CD14, CEBPE, COL3A1, CORO2A, GABARAP, HNF4A, HOMER3, INPP5A, KMT2D, LBR, LEPR, MYL4, NFKBIA, NPC2, NUMB, PGD, PRLR, PRUNE1, PTP4A2, RAB32, RENBP, SLC22A4, STK17B, STX11, TAOK3, TKT, TNFRSF17, TSPO, UBE2D1, VASP, VAT1, VPS11, ZYX
Column: 41467_2018_4180_MOESM18_ESM.xlsx-Table_19-GSEA_Gene_lists-Yagi_Good_Prognosis_AML
Caption: and polycomb modules38 was observed (Fig. 4e, Supplementary Fig. 8g, h, and Supplementary Data **15**)  Supplementary Data 15

Genes (52): ACKR5, ADNP, APPBP2, ATF2, BCAT1, BTAF1, CALCR, CDK6, CLIP2, CRYZ, ECE2, EED, ENPP1, ENSA, GRIK5, GTF2F2, GTF2H3, HADH, HARS2, HMGCS1, HNRNPD, HSPE1, INPP5E, KAT2A, KAT6A, KIF2A, MED21, NME1, OGT, ORC5, OVOL2, PDE4DIP, PEX6, PMS1, POLR2H, PRKAR1B, PRKD1, PRPF4, RRAD, SLC9A7, STAU2, TAF1, TAF4B, TBCE, TIA1, TIAL1, TLL1, TPM2, TRAF2, TTPA, VDAC1, XPO1
Column: 41467_2018_4180_MOESM18_ESM.xlsx-Table_19-GSEA_Gene_lists-Yagi_Poor_Prognosis_AML
Caption: and polycomb modules38 was observed (Fig. 4e, Supplementary Fig. 8g, h, and Supplementary Data **15**)  Supplementary Data 15

Genes (74): AGTRAP, ANP32A, ASXL1, CAMK2N1, CASQ2, CBX1, CBX7, CD38, CHD9, CMKLR2, COBL, CRIPTO, CRMP1, DLL1, DST, DYRK3, EVX1, FBXO15, FN1, GJA1, GJB3, GPA33, HOXB13, IFITM2, IL6ST, ITGA9, JAM2, KIFC3, KLF2, KLF9, LEFTY2, LRIF1, LRRC2, MAP4K4, MLLT6, MSH6, MYBL2, MYCN, NANOG, NFKBIA, NODAL, PGAP6, PHC1, PIPOX, PLSCR1, POU5F1, PPP1R15B, RARG, RBBP5, RBM14, REST, RHOF, RPS19, SFRP1, SLC20A1, SOCS2, SOCS3, SOX13, SOX2, SPRY2, SULF2, TBC1D13, TBL1XR1, TCEA3, TCF3, TPD52, TRIB3, TRIM25, UCK2, UPP1, ZFP36L1, ZFP42, ZIC2, ZIC5
Column: 41467_2018_4180_MOESM18_ESM.xlsx-Table_19-GSEA_Gene_lists-Kim_Core_Module_Human
Caption: and polycomb modules38 was observed (Fig. 4e, Supplementary Fig. 8g, h, and Supplementary Data **15**)  Supplementary Data 15

Genes (446): AATF, ADAMTS1, ADAMTS19, ADAMTS5, ADCY8, ADGRA2, ADM, ADRA1A, ADRA1D, ADRA2B, ADRB1, ALDH1A2, ALOXE3, ALX3, ALX4, AR, ARG2, ARHGAP20, ASB3, ASCL1, ATF3, ATOH1, ATOH8, AVPR1A, BACH2, BARX1, BARX2, BCAN, BCL11A, BHLHE22, BHLHE23, BHLHE41, BMP4, BMP6, BMP7, BUB3, CALN1, CAV1, CBLN2, CBX4, CBX8, CCBE1, CCND2, CCR9, CD14, CDH11, CDH13, CDH2, CDH22, CDH4, CDH8, CDK14, CDK5R2, CDKN1C, CDKN2C, CDX2, CEBPA, CHRM4, CHST2, CHST8, CLSTN1, CNIH3, CNR1, CNTFR, CNTNAP1, COL12A1, COL19A1, COL27A1, COL2A1, COL4A1, COL4A2, COLEC12, COMP, CORIN, CPEB2, CPNE7, CRABP1, CREB1, CRHR1, CXCL12, CXCR4, CXXC4, CYP1B1, CYP24A1, CYP26A1, CYP27B1, DACH1, DGAT1, DGAT2, DIO3, DKK2, DLL1, DLL4, DLX1, DLX2, DLX3, DLX4, DMRT2, DMRT3, DMRTA1, DPF3, DRD4, DUSP9, EBF2, EFHD1, EFNA5, EFNB2, EGR2, EGR3, EN1, EN2, EOMES, EPAS1, EPHA5, EPHA7, EVX1, FBN1, FBN2, FEV, FFAR4, FGF3, FGF5, FGF8, FGF9, FGFR3, FLI1, FLRT2, FLT1, FLT3, FLT4, FOXA1, FOXA2, FOXC1, FOXC2, FOXD1, FOXD4, FOXE1, FOXF2, FOXL2, FOXP2, FOXQ1, FRZB, FZD1, FZD2, FZD8, GAB1, GABRA1, GAD2, GADD45G, GALNT17, GATA3, GATA4, GATA5, GATA6, GBF1, GBX2, GDF6, GDF7, GDNF, GFRA1, GFRA2, GHSR, GNAL, GPR150, GPR50, GRID1, GRIK2, GRIN2A, GRM6, GRM8, GSC, GSX1, HAND1, HAPLN4, HES5, HES7, HEY2, HMGA2, HMX1, HMX2, HOXA1, HOXA10, HOXA11, HOXA13, HOXA2, HOXA3, HOXA4, HOXA5, HOXA6, HOXB1, HOXB13, HOXB2, HOXB3, HOXB4, HOXB5, HOXB6, HOXB7, HOXB8, HOXC10, HOXC12, HOXC6, HOXC8, HOXC9, HOXD10, HOXD11, HOXD12, HOXD13, HOXD8, HOXD9, HPCAL4, HS3ST1, HS3ST3B1, HSF4, HSPA1A, HSPA1B, HSPA1L, HTR1A, HTR1B, HTR6, ID3, IGDCC3, IGF2, IGFBP5, IL15RA, INSM1, IRF2, IRF5, IRS4, IRX1, IRX2, IRX3, IRX5, ISL2, JUN, KCNA1, KCNA6, KCNC4, KCNK12, KIRREL3, LEF1, LHX2, LHX5, LHX6, LHX9, LMBRD1, LMO1, LMX1A, LMX1B, LOXL3, LRAT, LRBA, LRFN5, LRP8, LRRN1, LRRTM1, LSM2, MAB21L1, MAB21L2, MAFB, MDGA2, MEIS1, MFSD2A, MNX1, MSX1, MSX2, MTO1, MYC, NAE1, NEFL, NEFM, NETO1, NEUROD2, NEUROG1, NEUROG2, NEUROG3, NFATC1, NFIX, NHLH2, NKX2-1, NKX2-2, NKX2-3, NKX2-5, NKX3-2, NKX6-1, NKX6-2, NOL3, NOL4, NPAS2, NPTX1, NR2E1, NR2F2, NRN1, NRP1, NRP2, NTF3, NTN1, NTRK3, OCLN, OLIG1, OLIG2, OLIG3, ONECUT1, ONECUT2, OSR1, OSR2, OTP, OTX1, OVOL1, PANK4, PAQR9, PAX1, PAX2, PAX3, PAX5, PAX6, PAX7, PAX8, PCDH1, PCDH10, PCDH18, PCDH7, PCDH8, PCDHGC3, PDGFRA, PDX1, PFDN4, PHLDA2, PHOX2B, PHPT1, PINX1, PITX1, PITX2, PITX3, PKP1, PLXNC1, PODXL, POU3F2, POU3F3, POU3F4, POU4F1, POU4F2, POU4F3, PPM1L, PPP1R14C, PRDM16, PRDM8, PRKAG2, PROX1, PTGER4, PTGR3, PTPRT, PTPRU, RAB20, RASGRF1, RAX, RELN, REM1, RGS20, RNF150, RSRC1, RTN4RL1, RTN4RL2, RYR2, SCARF2, SEMA6A, SEMA6D, SERPINE2, SFRP5, SFXN3, SHC3, SHH, SHOX2, SIDT1, SIM1, SIX1, SIX2, SIX3, SIX6, SLC16A2, SLC23A3, SLC30A3, SLC32A1, SLIT2, SLITRK3, SLITRK4, SLITRK5, SMARCA2, SOX18, SOX21, SOX3, SOX9, SPON1, SRD5A2, SSTR1, SSTR4, ST8SIA2, ST8SIA3, STIL, STXBP6, TACSTD2, TBR1, TBX15, TBX2, TBX20, TBX3, TBX4, TBX5, TCF21, TDRD6, THBD, TIAM2, TLX1, TLX2, TLX3, TMEFF2, TNFAIP2, TNXB, TOX, TRHDE, TRPC5, TWIST2, UBE2J1, UCN, UNC5B, UNC5C, UNC5D, VAX1, VAX2, VGLL2, VSX1, VSX2, WNT1, WNT16, WNT2B, WNT3, WNT5A, WRAP73, WT1, ZAR1, ZC3HAV1, ZEB2, ZFPM1, ZFPM2, ZIC1, ZIC4, ZNRF4
Column: 41467_2018_4180_MOESM18_ESM.xlsx-Table_19-GSEA_Gene_lists-Kim_PrC_Module_Human
Caption: and polycomb modules38 was observed (Fig. 4e, Supplementary Fig. 8g, h, and Supplementary Data **15**)  Supplementary Data 15

Genes (352): AAAS, AASDHPPT, ABCB8, ABCE1, ADH5, ADHFE1, ADPGK, ADSL, AEN, AGPAT5, AHI1, AKT1S1, ALAD, AMD1, AMH, ANAPC10, ANKRD10, ANP32B, ARFRP1, ARMC8, ARV1, ATAD2, ATAD3A, ATF4, ATF7, ATIC, ATP5F1C, ATP5F1E, ATP5IF1, ATP5MC2, ATP6V1F, AURKB, B3GNT7, BABAM2, BCLAF1, BIRC2, BIVM, BLM, BRD8, BRIX1, CACYBP, CANX, CBX3, CBX5, CCND1, CCNI, CCT3, CCT4, CCT7, CCT8, CDK4, CDT1, CETN3, CFL1, CHCHD1, CLNS1A, CLPP, CNIH4, CNOT4, COG4, COX5A, COX8A, CRAT, CSDE1, CSNK2A1, CSTF1, DARS1, DBR1, DBT, DCAF11, DDB1, DDX17, DDX31, DDX5, DDX54, DERL2, DHX9, DLST, DNAJB4, DNAJC8, DPH3, DTL, DYNC2I2, EBNA1BP2, EEF1A1, EEF1B2, EEF2, EIF2S2, EIF3A, EIF3B, EIF4A2, EIF5A, ELK4, ELP1, ENO3, EPRS1, ERH, ESPL1, EWSR1, EXOSC1, FASTKD4, FCHSD2, FN1, FNBP4, FUBP1, G3BP1, GAR1, GDF9, GMFB, GMPS, GNAS, GNPAT, GTF2IRD2B, GTF3C4, HDLBP, HELLS, HMGA1, HMMR, HNRNPA1, HNRNPA2B1, HNRNPH1, HNRNPM, HNRNPR, HSD17B12, HSPA14, HSPD1, HSPE1, IARS1, IFRD1, ILF3, IMP4, INCENP, IP6K1, IPMK, IPO7, JMJD6, JUNB, KBTBD3, KCNK5, KCTD9, KIF20A, KIFC1, KIN, KLF16, LAMTOR2, LAPTM4A, LDHA, LMAN2, LMLN, LNPEP, LRRC40, LRSAM1, LSM2, LUC7L, MAF1, MAN1B1, MANF, MAP3K12, MAT2B, MCM4, MCM5, MCM6, MIS12, MMAA, MMP14, MRPL12, MRPL17, MRPL18, MRPL36, MRPL49, MRPL50, MRPL57, MRPS12, MRPS28, MRPS30, MSH4, MTHFD1, MTHFD1L, MUS81, MUTYH, MYO1G, NACA, NDOR1, NDUFA13, NDUFS1, NDUFS6, NEK8, NFE2L1, NFKBIL1, NFYC, NMD3, NME1, NOLC1, NOP56, NPM1, NT5C3A, NUCLEOLIN, NUP50, NUTF2, NVL, OSGEP, PAICS, PASK, PCBP1, PFN1, PIDD1, PIGW, PLA2G6, PLEKHJ1, PLIN3, PLK4, PLOD3, PMF1, PNN, PNPLA2, POGLUT2, POLH, POLR3B, POP7, PPAN, PPCS, PPID, PPP1R15B, PPP1R7, PRDX1, PRKAB1, PRKDC, PRPF19, PRPF38B, PSAT1, PSME3, PTBP1, PTPA, QTRT2, RAB25, RAB34, RACK1, RAD1, RAD50, RAF1, RANBP1, RANBP2, RBKS, RCC1, RCC1L, RDH10, RGS14, RLBP1, RNF4, RNF41, RNMT, RPL14, RPL18, RPL23, RPL23A, RPL28, RPL3, RPL32, RPL35A, RPL37, RPL7, RPLP1, RPLP2, RPS11, RPS12, RPS13, RPS14, RPS19, RPS24, RPS25, RPS27A, RPS27L, RPS3, RRM2, RRS1, RTCA, S100A13, SAMD10, SARS2, SCAMP4, SEH1L, SESN2, SF3A1, SF3A2, SF3B3, SGO2, SLBP, SLC16A1, SLC25A10, SLC33A1, SLC3A2, SLC5A5, SLC6A9, SLC7A6, SLC9A8, SMARCAD1, SNRPA, SNRPA1, SNRPE, SNX5, SOD1, SOS1, SP1, SPHK2, SRSF1, SS18, ST13, STC2, STX12, SUMF1, SUPV3L1, SUZ12, TACC3, TAF12, TAF15, TARBP2, TBC1D17, TCEA1, TCP1, THRAP3, TIAL1, TIMM9, TM9SF4, TNFAIP1, TNPO3, TOE1, TOMM20, TOPORS, TRAPPC4, TRAPPC6B, TRIM8, TRIP13, TRMT10A, TRMT2A, TRNT1, TUBA3C, UBE2I, UBQLN4, UNG, UTP4, VPS16, WEE1, XPO5, XRN2, ZBTB37, ZCCHC7, ZDHHC16, ZFP36L2, ZGPAT, ZMYND12, ZNHIT1, ZNHIT2
Column: 41467_2018_4180_MOESM18_ESM.xlsx-Table_19-GSEA_Gene_lists-Kim_Myc_Module_Human
Caption: and polycomb modules38 was observed (Fig. 4e, Supplementary Fig. 8g, h, and Supplementary Data **15**)  Supplementary Data 15

Genes (47): ARID5A, B4GALT6, BRIX1, BYSL, CCND1, CHSY1, CXCL8, DDX21, DUSP4, DUSP6, EGR1, ELOVL6, ETV1, ETV4, ETV5, FOS, FOSL1, GEMIN4, GNL3, GPR3, GTPBP4, HMGA2, IER3, LIF, MAFF, MAP2K3, MYC, NOP16, PHLDA2, PLK3, POLR1C, POLR1G, POLR3G, PPAN, PPAT, PYCR3, RRS1, SH2B3, SLC1A5, SLC4A7, SPRED2, SPRY2, SPRY4, TNC, TNFRSF12A, WDR3, YRDC
Column: 41467_2018_4180_MOESM18_ESM.xlsx-Table_19-GSEA_Gene_lists-Pratilas_MAPKoutput_NegativeFeedback_Human
Caption: and polycomb modules38 was observed (Fig. 4e, Supplementary Fig. 8g, h, and Supplementary Data **15**)  Supplementary Data 15

Paper: PMC5932012
